Paper: PMC7653920 (part 1 of 3)
Source: Rummagene, which extracts columns of genes from supplementary tables. Genes are given as human symbols even where the study used another organism, and not in the table's order.

Column: 41467_2020_19350_MOESM8_ESM.xlsx-S5-1-Supplementary_Dataset_5_Comparison_of_gene_expression_between_T1LCs_in_this_study_and_ag120AG_-VT_cells_by_Yamashiro_et_al_2018
Caption: averaged expression values of 316 genes in indicated cell types defined by Yamashiro et al.1**5**  Supplementary Dataset 5
Genes (299): ACSBG1, CTAG2, TCP11, FEZF2, PAGE2B, RAB41, SYCE1, TEX14, KRABD1, PASD1, LHX2, DCAF4L2, TAF2, DNAJA4, SERINC4, STK31, KDM1B, CTSF, CHIC2, TCF24, TBC1D12, ZEB2, ANKRD62, C9orf43, RAD9B, PRR35, SLC16A8, PAGE2, HES5, ZNF311, HOXB5, FBXO4, OTUD6A, C18orf63, SOHLH1, TSPYL2, ZBTB18, RHOXF1, TIPARP, SMC1B, CTHRC1, HOXD8, TLX2, HOXA5, SLC12A2, HOXD13, MAGEA10, B3GALNT1, CDKN2D, TRIM58, PAX6, C14orf39, ZNF507, HOXA3, ZDHHC21, GBP5, ADAD2, HOXB9, HOXA7, LRRC24, BEND2, PIK3CA, TDRD7, SPR, GDF6, DNAJC5G, ACAP3, LRRC73, SLC25A31, RWDD2B, KLHDC1, FBXO47, PAQR9, MAGEB16, ZNF251, ENKD1, REC8, HSF2, PIWIL4, SIX1, MAGEB2, USP2, TKTL1, MAGEA3, UAP1, SRSF12, CDK17, SHOX2, CHD5, MAGEC1, DLX4, MSX1, ART3, SOX1, LDHC, CTCFL, DCAF8L1, TDRD15, LY6K, BRD1, FGFR1OP2, PEG3, DMRTB1, TUBA3C, DLX6, MOV10L1, RPS6KA6, TCHH, MTURN, LUZP4, TRAF3, PGF, TDRD1, CCR4, C5orf47, ITPRID2, PAGE5, ZNF676, MAGEB1, COX8C, ARRDC4, SYCP3, FAM43A, CT55, H3-5, FBXW7, STARD10, DLX5, PRKAG2, GPAT2, C1orf146, CT45A1, ABHD10, TAPT1, TP53TG3D, SAGE1, BAIAP2, VCX, HOXC9, CHGB, KCNV2, HOXB13, FTCD, ZCWPW1, PPP1R3E, MORC1, LY6G5C, ZSCAN9, PTPDC1, KLHL35, OOEP, CAPRIN2, RBM46, AREG, ISL1, EZHIP, DGAT2, BARHL2, H1-6, PLEKHA3, LZTFL1, GAGE1, IQCB1, AURKC, NKAPL, TSPYL5, GABPB2, MAGEA4, EID3, TUBA3E, BTBD18, HOXB4, FOXF2, SPO11, H2AC1, DMRTC2, NOG, SOX30, NXT1, YY2, TDRD9, MAGEC2, FMR1, CETN1, TEX30, HOXA10, TEX15, ACOT4, MAGEA9B, CDKN2C, C1orf56, HOXA4, DERL3, ZNF280C, VCX3A, SYCP2, ZCCHC2, PLD6, MAGEA6, PTF1A, OSR2, C19orf84, TOPAZ1, BBS5, TUBGCP3, TCTA, PDCL2, PENK, COXFA4L3, SPZ1, HOXB7, OGFR, RNF32, FAM133A, PAGE4, ANKRD31, FAM76A, EFCAB13, MLF1, TBX3, MAGEA1, TDRD6, HOXD1, XAGE3, ADAD1, HOXA2, CRYBA2, VCX3B, DPEP3, ADGRG6, FRS3, FOXJ2, WASF1, BTBD6, TAF7L, AGBL5, TEX101, IL13RA1, C19orf38, DUSP9, MAGEB3, ARHGEF17, DHRS2, FKBP6, ZPBP2, ACTL8, FBXO25, RGMA, ASZ1, LIN7B, SPOCD1, NBPF14, FZD1, MAFA, P4HA2, FAM50B, USP26, MRGBP, POU3F2, C5orf58, OTUD1, INCA1, USP31, DDX4, DNAH3, RPL10L, MAGEB6, ANKRD42, SYNM, STAG3, NANOS2, HOXB6, YJEFN3, MAGEA11, PSMA8, DCAF4L1, RBP4, PSMD10, IRGM, KIF3A, TSPYL6, MAEL, HOXB3, TUBA3D, H2BC11, CXCL9, HOXB8, CT47B1, HEY1, CASP7, SKIDA1, LPGAT1, TEX12, NXT2, DGKE, DDX53, PRSS21, SPATA4, NR2F1

Column: 41467_2020_19350_MOESM6_ESM.xlsx-S3-Supplementary_Dataset_3_DEGs_between_T1_and_T1LCs
Caption: for spermatogonia in DEGs for T1LCs (Fig. 4e, Supplementary Figs. 6, 7, Supplementary Dataset **3**)  Supplementary Dataset 3
Genes (124): H1-0, SPDL1, EID1, FAM50B, HOXB2, CTCFL, HOXA10, TMEM107, TCTA, HOXA4, SIX1, HOXD1, DNAJC5G, CHTF18, TAF7L, REXO4, DDX53, ID2, MAGEA6, CFL2, ZNF200, MT1E, NAA10, NANOS1, CD24, H2AC25, H1-2, S100A4, VEGFB, CBR1, MAGEF1, SYCE1, SLC25A4, PDHA1, SEPHS2, FUOM, PET117, HDGFL1, PET100, ATXN7L3, DMRTB1, HOXB6, HOXB9, ESX1, HES1, MAGEA4, PCED1A, ETV7, YBEY, ROMO1, DNAJC30, PNMA1, DDT, CCDC160, CSNK2B, EIF2B4, GABARAP, CHCHD10, H2BC21, KIAA1586, ZNF620, TOB1, B2M, DLX6, ZNF622, CYP26A1, ZNF513, C8orf33, CTAG2, H2AC11, ANTKMT, MAGEA3, CLK3, MIS12, MAGEC1, PRSS21, PRR13, HOXB5, TRIM73, HBQ1, TOP2A, ZCCHC9, DPEP3, H4C8, SCT, HOXB8, MAGEA12, RRS1, MRFAP1L1, TMEM208, HOXD8, SLC33A2, GOLGA2, TMA16, COX7A1, BEX3, MSX1, TKTL1, CETN2, FBXO2, CISD2, ZBTB18, FOXC1, CHCHD1, H2BC11, HOXB4, PAGE2, HOXA5, MAGEA1, ZNF830, EID2, HOXA2, IRX2, MRPS26, C6orf120, TBX3, GADD45A, CHCHD7, PGP, ANXA2, AADAT, MEIOC, DERL3, SERPINB9

Column: 41467_2020_19350_MOESM6_ESM.xlsx-S3-Unnamed_8
Caption: for spermatogonia in DEGs for T1LCs (Fig. 4e, Supplementary Figs. 6, 7, Supplementary Dataset **3**)  Supplementary Dataset 3
Genes (18): PAGE5, DPPA5, LY6E, LY6K, TXNIP, LGALS1, RNASE1, LY6H, BCAM, SUMO4, APOC1, ANKRD37, HSPA1A, APOA1, AMH, TSPYL6, APOE, UTF1

Column: 41467_2020_19350_MOESM4_ESM.xlsx-S1-1-Supplementary_Dataset_1_Differentially_expressed_genes_DEGs_between_cell_clusters_in_fetal_testes
Caption: differentially expressed genes (DEGs) by comparing each cluster with the remaining clusters (Supplementary Fig. **1**)  Supplementary Dataset 1
Genes (1865): COPRS, COX7A2L, NFATC2IP, MRPL20, MED9, GLMN, RNMT, PAFAH1B3, MTHFD2, TPTE, COPS3, MIOS, GID8, TSR3, HNRNPF, IGF2BP1, NUDC, DAZAP1, CLDN7, RNF17, TMEM258, PDHB, MTFMT, TJP3, MED28, JRK, PSMD12, ABCF1, SPAG5, PRIM1, UBL5, FBLN1, RDH14, NDUFAB1, RARS1, HNRNPH2, RBL2, SUPV3L1, POLR3C, CASC3, RNF216, PDCD5, NANOS2, TULP3, LIN28B, LSM11, SMC3, PHF5A, COX5A, PRMT5, ALKBH2, NASP, ANHX, URB1, VPS72, SNAPC4, MYCL, KDM4D, TFIP11, STK31, FBXO28, ZNF721, DNAJC21, PCM1, COPS7B, ALPL, GLDC, CHRAC1, DCAF13, ATP6V1E1, RP9, SPR, TEX10, DCTN5, KAT7, DMRTB1, SPATS2, ZNF281, PRPF4, SLTM, SNAPC1, PLEKHB2, UACA, EIF5, ATG5, RAD23A, FSD1L, BAG6, DPF1, RASL10A, UTP4, CHD1L, SHQ1, ZNF669, KLF5, MND1, CCDC138, ZBTB11, KDM3B, ARPP19, UCHL1, ZFAND2A, LIG1, C1QBP, IMP3, TDRD1, DCAF15, ZC3HC1, PPRC1, ZC3H6, ARPC1A, NCBP2, DPEP3, ZNF7, PSMD13, ZNF432, RPL26L1, CIAO1, ZKSCAN8, COPS7A, EIF4E, RMND1, BUD23, PPIL1, NEIL2, TIMM23, NFXL1, EZHIP, EIF3J, H1-4, FAM174C, DESI2, CSNK2A1, POLR1E, DSG2, ZDHHC23, MDC1, POU5F1, TSGA10, EEF1E1, TRIML2, CDKN2AIP, NMU, RANBP1, MAP7D2, DSN1, TRIM28, PFDN2, BUD31, TAF1B, NUDT2, STOX1, NFYB, ZNF675, RRP9, VAPB, PDCL3, ZNF581, SF3A2, PHF13, PPP4C, SCGB3A2, GARIN5A, PTCD3, TAF7, LARP1B, MYBL2, ZNF143, KLHL11, SUZ12, HDGFL3, POLR2C, TXNL4A, TMEM248, ADRM1, OTUB1, TMEM80, NBAS, MSH2, ZNF595, SLC16A8, SLC4A11, GGNBP2, SLC35D2, THOC6, IGFBP6, SNRPG, HAUS2, ZNF217, SMC2, BBS4, ZMYND19, FAM120AOS, PALM3, CDK5RAP2, CERT1, MRPL36, WDR46, ECT2, GLRX3, TIGAR, RBMX2, HMGB2, DHPS, TRIM37, XPC, DCUN1D5, THYN1, XTBD1, KIF3A, IL12B, ZNF140, MRPS18C, C6orf62, TCF3, HMGA1, ATG12, TDRD7, PTGES3, EPCAM, SLC25A31, POLR2D, BARD1, TSLIG2, LARP4, PPAN, VTI1B, DPPA4, COPS4, ATP11C, PHOX2A, TOMM40, HAUS8, ASPSCR1, AQP5, UBE2J2, CDC34, ZNF518B, ZNF99, MCM6, LRIG1, WDR47, TTC1, SLC7A8, PIAS4, TRMT112, FASTKD4, RIOX1, KCNV2, ARPC5L, RSBN1L, TIMMDC1, LRRC40, GCNT2, DEPDC7, MDH1, TTC9C, MED6, AKIRIN2, POLR3G, ZNF212, PRDX1, MRPL42, PHC1, CDC37L1, PRPF6, ENTPD4, ANAPC7, CWC15, IMP4, NSL1, UBE2G1, LIPT1, COG2, SERINC3, MRPL2, GTSF1, NUTF2, HNRNPH3, MED11, RPF1, RAD9B, SAAL1, NDUFB9, WASHC2A, DDHD1, CCHCR1, PODXL2, LANCL1, CCNB1IP1, MCM7, CCDC90B, MORC3, VCX3B, PLEKHA3, H1-1, AP3M2, TM2D3, RPS19BP1, ADSS2, TMEM69, RLIG1, MED18, CRIPT, GPR137, PROSER2, RNASEH1, SAC3D1, CLSPN, PIANP, NELFE, AATF, CDK2AP1, WDR43, WAPL, SRP72, MAP1S, DENND10, ANKLE2, CAMSAP1, PNLDC1, SUPT5H, NDUFS3, DNAJC2, GPAT4, RNPS1, ABHD14A, CUL3, NOL11, CENPA, RAE1, REXO4, PRPSAP1, WDSUB1, TADA1, DDX6, SLF1, APLP1, TDRKH, SF3B4, KCTD7, ARHGAP12, THAP11, NLRP7, RNF168, NOC2L, SLC52A2, RBMXL2, UBAC1, CCDC77, MPHOSPH10, CST6, UBE2S, MTMR14, NUP93, ZNF658, AIMP2, ZNF511, GTPBP8, CSDE1, LSM5, MIEF1, TYW3, STT3B, LMO4, CDCA2, ZNF770, CENPK, OSBPL3, ZNF16, SOHLH1, DNAJA4, GFM2, TRIP13, CCNF, MLEC, NELFCD, AURKA, FSD1, ATAD2, NUP88, SLC35B4, AURKC, SAMD11, VDAC3, MTIF3, TPRG1L, RBM48, DDX50, HIRIP3, CCNI, SNU13, SAV1, BTF3L4, SASS6, ZNF682, ENPP4, COPB1, RGMB, RPA2, SPINK2, ZNF473, THAP4, MRPS23, DUSP22, NIPA2, TFCP2L1, MAP1LC3B, ZBTB44, FGFR3, WNT3, USP1, NGLY1, CIAO2B, PPM1G, INPP5F, PNMT, CPEB1, PSMB4, MORC1, ERI1, PAQR3, PSME3, MSL3, USP16, CCNO, WDR5, HABP4, ADSL, MFF, FKBP4, SAP25, ANKRD37, KRI1, HDGFL1, RTN3, PPP2R3C, CCT8, RARS2, PWP1, SOCS4, FXR1, TRAPPC2L, YTHDF2, ECI1, ARFGEF1, MTCH2, SLC35E3, RBM46, SNRNP35, C6orf89, COQ7, CTR9, OBI1, TOP2A, USP7, GTF2A1, NEFH, ZNF492, SAP18, DNAJC9, RAB6B, SIVA1, C1orf35, TNIP2, CREBRF, HENMT1, CXCL14, ZC3H14, ZFYVE21, IK, RAB2B, CCDC112, HAUS6, MIIP, SCX, R3HCC1L, NUDT15, HOXB7, ELOVL6, TBCB, PHTF2, SAP30L, CSNK2A2, POC5, SNW1, ZNF428, TDP2, TLN2, RAB3IP, PSMC5, RIOK1, TOX4, PLRG1, C18orf21, TRMT1, HDHD5, MTRES1, CPT2, POPDC3, INCA1, PRELID1, H2BC1, TADA3, MCRS1, XPO1, ANXA7, LSG1, SFR1, RUVBL1, CENPO, CLPTM1L, RPA1, AIRIM, AKAP11, EID3, ZNF728, CDCA4, ZNF676, CKAP2, C6orf136, LUZP4, PGD, CCDC18, G2E3, SAXO6, NUP58, PAFAH1B2, PTTG1, HEATR5B, MARK2, PRKAB2, PGBD2, MEA1, FAF2, MAEL, PPP2R3B, TUBD1, NFE2L3, MAP3K4, ATP6V0E2, TBC1D7, BFAR, SUV39H2, ZFTA, LSM14B, PAGE5, ADAR, KIF1C, SMARCA4, LIN7B, ISL1, NPAT, SNRNP40, ZNF226, RMP64, ZFP69B, STAM2, ORMDL2, JARID2, MKRN1, CDK12, PGM3, RABIF, ALYREF, NOP58, DHX33, ASF1A, LIN28A, PPP1R2, RTRAF, PCMTD2, BTBD8, CHGB, ATG3, PDCD10, TERF1, KARS1, SKIC8, TMEM134, GPS2, DCAF4L1, NARF, NUP37, INO80C, RNF146, NOC4L, C8orf76, BRIX1, DTYMK, CCDC43, AP3D1, CWF19L2, SSBP1, TRMT10A, APLP2, RAB3B, SRBD1, ORC6, DUSP28, MRPL39, FTSJ3, ETFBKMT, VCX, SOD1, UNG, ZNF593, TSPAN6, DYNC2I2, SLC12A6, ACTL6A, UNC119B, METTL13, CEBPG, ATOSB, DENR, GIGYF1, OFD1, TATDN1, TAF12, BCCIP, LENG1, SVBP, GMNN, SCT, TEX15, TIPIN, SIGIRR, ZNF134, UBLCP1, EIF4A3, NAA50, FBXW2, ADAD1, MFAP1, MRNIP, NFRKB, AP1G1, DNAJC3, PACSIN2, RAD1, RAB11FIP4, ERCC6, RAMAC, USO1, UPF3A, ADPRS, UTP18, RABGGTA, SFRP2, TDRD6, PCSK1N, CNEP1R1, FRG1, NTMT1, RAN, ATE1, FIP1L1, SART3, MGME1, NUP50, MRPS7, PDCD2, AP2M1, RIMKLA, ASNSD1, BCL7B, RER1, PSMD4, SERPING1, SLAIN2, ATIC, EIF3G, ZNF239, GPATCH3, GIP, ZNF397, CDCA7, LDLRAP1, AP5S1, EXOSC1, RNF8, NUDT1, RNF126, ZMAT2, KMT2B, WASHC3, THOC3, BLMH, ASNS, SALL4, TOMM70, TIMM29, FMR1, MBD4, RETREG2, FKBP6, SLC4A8, KIF27, GGH, LSM4, SPDL1, OCLN, CDX1, VRK3, MAGOHB, PDCD11, GAN, CRBN, SLU7, MAGEA4, ZNF716, KCTD6, KIF11, CABYR, POLR2I, AAAS, UBR5, KLHL35, ZNF729, COPS5, THAP9, BPGM, PHF7, HSP90AA1, POLR2K, PPARG, GTF2E2, SUMO1, ILRUN, TGOLN2, PSMD14, TRAPPC3, TAF9, CEP19, XRCC5, SYCE1, MED19, SIX1, TSR1, SLC25A16, DPCD, NIF3L1, L1TD1, LSM1, CBX3, COX8C, MPHOSPH8, EEF2, CTAG2, POLB, ARL3, TOMM22, ZNF701, GEMIN4, ZYG11A, TUBA3D, TERF2, ELL, VIRMA, ILKAP, COA8, IFT46, DBF4, RNF115, ARFGAP2, ANAPC15, LIPT2, KNL1, UBN2, C9orf40, PRPF19, NR6A1, CIBAR1, MRS2, DEDD2, XPNPEP3, ETV5, LPIN2, ESCO2, SRPRA, TPD52L2, DPF2, METAP1, PON3, FBXO7, C22orf39, SYT14, RCC2, PABPC4, RFK, CCNI2, TRMT6, ARHGEF33, ZNF98, TMX2, NKIRAS2, PLEKHA8, TRMO, TOP1MT, APTX, SCO1, YY2, CTCF, NCAPH, ZWINT, CECR2, KIAA0232, PAGE1, DNAJC16, CCDC137, BCL2L12, CEP43, MAP1A, YPEL2, HOXC9, NIP7, GLIPR2, ATXN7L3, GPBP1L1, PHF8, MIS18BP1, RAP1B, EIF3L, ELOVL3, TRAPPC4, THOC1, PSMG1, TCL1A, ZNF778, TRIP11, ZNF470, XAB2, LSM14A, CCDC127, RSL24D1, CCDC144A, SRSF12, ALKBH7, HAUS1, ZNF518A, ATG2B, KAT14, SNAPC5, BLZF1, AQP3, GOLT1B, GOSR1, ABHD10, DHX30, LY6K, SHD, MLF1, DNAJB9, POLR2H, GFER, MRPS5, IFTAP, GOLGA4, TKTL1, PNPT1, CDK11A, NPM3, ILF2, BCAP31, STK35, COX20, PHLDA3, BRF2, CDCA7L, SLC47A1, IFT22, HSPA4, TRAPPC8, SYNGR3, RNF19B, COG6, ZCCHC10, DEMA1, LMAN2, HSPH1, TRMT1L, ATG16L1, KIAA2013, FOXR1, WDR45B, H2AC1, ZNF394, SEC61G, NEK3, GSTZ1, PPP1R14C, HMBS, CDC5L, CASP8AP2, UBE2N, BEND4, MPHOSPH9, METTL23, ZBTB39, DSCC1, NENF, GKAP1, VMA12, PPWD1, NSFL1C, METTL2A, DDX25, EIF1B, PPFIA1, LSM2, MRPL40, LYPLA1, HBP1, FBXO45, GPANK1, LRWD1, ZCWPW1, UBE2I, ZNF93, EIF4ENIF1, PRKRIP1, SETD1A, STYX, MESD, FEN1, TCP1, RAD17, ZBTB48, P4HA2, GDI1, ZNF569, CYP2R1, PYY, TCFL5, PSMD10, PSMD11, XRCC6, ZNF200, RPN2, CACUL1, PSMB7, AP1AR, TRMT5, DLG3, ANAPC13, H4C3, ADAT1, DDX4, LRRC4, MALSU1, TMEM170A, SUSD2, APOO, UTP14C, VENTX, PET117, ZNF775, MRPS10, COIL, RBP4, TUBGCP2, TDRD12, MED4, SLC35A5, NANOG, C1GALT1, AGA, SLC15A4, G3BP1, FKBP8, GCC2, HTATSF1, MAGEB2, CHTF8, PIWIL1, SECISBP2, DDA1, FBXW7, ZBTB35, RPP14, GOSR2, SPINDOC, GPS1, NFU1, NUP188, KIF14, PIF1, PITHD1, CTCFL, ZNF256, SET, ASRGL1, CLP1, TSFM, KIF20B, SAE1, FOXI3, CCDC181, YRDC, EFEMP1, RPL7L1, BSPRY, KIF22, BANF1, POLE2, EIF3H, NOL7, KIAA0586, INTS8, IQCE, GOLGA7, DLX6, HRAS, RMDN3, GNPTAB, SPAST, SNAP29, LAMP1, MYG1, POLD3, ULK2, GATAD2A, DIS3, SF3B2, TOE1, CCT7, NT5DC1, RYK, RBM11, SRM, MARCHF8, FBXO2, TM2D2, GLG1, AUNIP, CENPH, ARCN1, PAGE2B, TBC1D14, TFAP2A, CDK11B, PLEKHA1, SETD3, RND2, UBE2T, TMEM126A, CBX1, ESX1, PDIK1L, BUB3, MIS18A, PIGP, PSMC6, ACTR8, PDCL, COMMD4, HMGXB4, ZNRF1, SLC25A33, PLD6, PHAX, VCF1, ARMC6, PITX1, PSMB1, ZNF414, ARHGEF26, TMEM14A, MMGT1, TIMCC, FUNDC1, TFAP2C, ENO2, BRCA2, GTF2A2, TMED9, FST, ISCA2, COQ8A, SPIN1, RNF138, CAPRIN2, NSUN2, MAPDA, FAM199X, SMIM19, PTPA, ATP1B3, GID4, SSNA1, PSMD6, PIWIL2, PREPL, WBP11, PLPP2, KLHL12, KATNA1, TSR2, ME2, TSTD2, PDPN, ZBTB24, DONSON, OIP5, ZNF75A, CCDC34, MADD, ZNF507, ATMIN, ISCA1, BTBD6, NAPG, NRBP1, TIGD7, DDIAS, B4GALT3, LUC7L, MDN1, WASF1, PSTK, VPS13A, VPS37D, BAZ1B, SMC1A, ICE2, TSN, RANBP9, CDC25A, UTP15, PRR14L, SENP8, TADA2A, KNOP1, FRAT2, NIT1, CDR2, LDHC, MAGEC2, RPSA, HIC2, ACADM, DPH3, CCNK, ZNF578, LZIC, ZNF84, SCPEP1, GYG1, AKIRIN1, SLC29A1, KRTCAP3, PCYOX1, PARP16, POLRMT, DLL3, UQCC3, LCA5L, TIMM10, TEX14, ZCRB1, CCT4, TAF5, CSE1L, CTPS1, FNBP1L, CLOCK, USP12, CYCS, VCP, HAGH, YTHDF1, THAP1, DNAJC15, GOLGA3, RESF1, MRM2, SYCP2, TMEM60, LDAF1, DNAJC7, GTF3C3, CCT5, HEATR1, CKS1B, KRR1, CCNB1, JPT1, OARD1, PCMT1, RCE1, ZC3H18, KIFAP3, H2BC11, RPRM, SLC35B1, SLC4A1AP, SPATA22, NAP1L4, TRAPPC6A, IMMT, NSMCE1, FYTTD1, LAS1L, RHOXF1, NAA30, BRAT1, RNF187, LRPPRC, NKX6-2, PRKAG1, RAB29, FAM241B, ACTR3B, UPP1, ZGLP1, RFWD3, PAIP2B, EIF1AY, WIPI2, DRAP1, RTCB, CD164, RPP30, UBE2O, BTBD17, C19orf53, RBBP5, WDR41, PALB2, CCDC82, CENPE, ZFP82, DGUOK, COA7, EXOSC10, MPP2, FNDC5, ANKRD12, TPX2, KIT, STX2, CHCHD4, TXNDC15, MDM2, ZNF557, MAPK12, EPB41L4A, SETD6, PELP1, DPPA5, PIGH, TIMM8A, RPP40, RNF212, MOV10L1, MMS22L, PNMA5, PRAME, SF3A3, PAIP2, EPB41L5, TSPYL5, SIRT7, ZNF724, ZNF502, RBBP8, HMGB3, RMND5B, KIZ, ZBTB43, LSM6, WDCP, GPATCH11, AQR, DRG1, ATXN3, HACL1, TAF9B, SMIM8, TBC1D20, CAB39, PSMD2, RBM23, ASPM, ZNF689, MRPL55, UHMK1, CUL4A, AZI2, ABRAXAS1, POLR3A, GTF2E1, POLE3, ZSCAN16, SPRING1, ZNF296, ZC3H13, NUDT7, HEBP2, C17orf75, DNAJB6, XRN2, EIF2B4, NANOS3, DNAJA2, ACVR2B, TCL1B, SPTLC1, CDCA5, LDB1, SGF29, ZBTB37, PLEKHG4, RBM3, VPS26B, VHL, MAP2K7, ZNF273, DPPA3, CENPF, RRAS2, PLK4, AK4, WBP4, SRP54, TXLNG, KANSL1, GTPBP10, MRPL37, MMP24OS, PCNA, TEX30, BOP1, RAB22A, UBA2, TRIM71, THAP6, SLC25A39, PSIP1, POLR1C, KDM1A, GABARAPL2, PKP2, FBXO15, NUP214, PIGT, ASH2L, YKT6, EPB41, PPIL4, RIF1, AFTPH, DNTTIP2, NATD1, KIF5A, TEDC2, ZUP1, USP28, ZNF681, TMEM17, UBXN1, PAGE2, CEP85, SPRTN, DCUN1D1, HEXIM2, PPM1N, TUBB4B, TFAM, ANKRD2, RNPEP, NTAN1, NRIP3, LAMTOR5, TSNAX, HYLS1, IFT88, TAF6, TRAPPC10, CHEK1, BRD7, DND1, UBFD1, SH3BGR, KNTC1, BRAP, CENPS, POLDIP3, DZIP3, TDRD9, CDC14B, DDX27, PIGV, L3MBTL2, CTSF, CPAP, CIMAP3, DDX11, SNRNP200, TTLL1, ATG14, POLR3D, SUPT16H, ZNHIT3, EMC3, UBE2Q1, ALKBH5, METTL4, DDX46, PDIA4, ETAA1, PTRHD1, EMC6, ZFP30, DGAT2, ERLEC1, MCM3, THUMPD1, MRGBP, LSM3, MNX1, POLR2J, COMMD3, PLPPR3, CENPV, ZIK1, FARSA, TXNDC9, SLC7A3, SUDS3, ZNF654, QDPR, MRPL3, GFPT1, TGS1, ZNF318, NKAPL, OTUD4, NEDD1, CSTF1, ZNF35, SENP5, YEATS4, NUDT21, RFXAP, RRP1, PTS, MINDY2, GOLGA5, STIP1, RBM17, SIAH1, HAX1, DPPA2, VMA21, SWSAP1, TUBA3C, CCDC117, DDX20, AGTRAP, ARRDC4, NDUFA8, CHRNA3, PPCDC, NRBF2, SLC43A1, RFC4, ACVR1B, DCP2, NAE1, CSTF2, COPS8, PSMG2, PSORS1C2, PRDX4, RB1CC1, RNF167, ZNF879, ORMDL3, MRE11, SLC60A2, OSER1, ATP5F1A, MACO1, TSACC, PPID, C15orf40, CHTOP, MLST8, TP53BP1, CHEK2, SPINT1, SNX5, NDUFAF4, ELOA, RACGAP1, LAGE3, HAT1, EMX1, AGGF1, WDR53, UAP1, NTHL1, ZNF510, TECR, AK5, SAP30, KCMF1, SLBP, DHX16, TBX1, DDIT4L, RBM24, SDAD1, BZW1, FANCE, ZNF732, PLAA, SBNO1, IWS1, PPP6R1, UXS1, MTHFD1, EXOC1, PNO1, DERL1, ERGIC3, TUBG1, ZFYVE9, ARID3B, BARX1, ZNHIT2, WDR77, PSMC3IP, DCAF12, FAM222B, WASHC1, GPHA2, JKAMP, MTNAP1, RNF214, MYCBP, PRSS12, KPNA2, DDX52, CNPPD1, MRPL44, WASHC2C, EIF3B, TBPL1, RPL10L, ZNF891, EXOSC3, PYCR2, SPATA33, PARP2, ZNF677, WDR74, C15orf61, WRAP73, XPO5, KIF2C, CKS2, MTX2, SMARCAD1, LIAS, TLK2, ZNF526, WDR82, PGAM1, SGO1, TSG101, DAZL, ZSCAN21, SMC4, VARS1, CDC123, RBBP9, ZNF534, DDX43, ZNF483, ELOF1, RPUSD2, BFSP1, HILPDA, ZXDC, MAP7D3, AHSA1, ZNF766, DLGAP5, GTF3C4, SSX2IP, CCT2, SFMBT1, RAB14, IMPACT, TOPAZ1, PMAIP1, CCPG1, SYCP3, UBE2Z, PHTF1, BRD1, THAP5, RSL1D1, FANCI, KDM1B, UTP11, GET3, HDAC2, TUBA1C, GPATCH4, OOEP, ZNF577, BRPF1, ELOVL4, FBXO22, FAM76A, C18orf54, STRBP, BNIP3, MCM4, GCNA, C5orf58, TSSC4, DENND2C, TIMELESS, SNF8, ZNF479, CNNM3, DCTN1, MTIF2, BAG5, AKAP1, CCNB2, DNAJC1, ZFP42, LARP7, ETV4, PRKCSH, SRRT, C5orf47, ELP2, AMZ2, MCMBP, SLC37A4, VPS26A, NSF, DMAP1, RPL39L, KIFBP, SDC2, RPUSD3, SNIP1, ST13, AKTIP, CCDC174, USP33, WDR75, ACTR5, NOM1, CCT6A, HSDL1, E2F6, ZSCAN9, ZCCHC2, SMG6, DDOST, AEN, SPECC1, YWHAB, BRDT, SURF2, BABAM1, KLF11, ELAVL2, KBTBD4, ZNF746, WRNIP1, HPS4, SURF1, EXOSC9, BYSL, NOPCHAP1, FAM204A, SOX15, GMCL1, NR2C2AP, NLRP2, SAFB, MIEN1, FRA10AC1, PMPCB, STRN3, SPA17, GPSM2, CEP63, ABHD5, AKAP12, INTS15, TFDP3, MRTO4, ZNF106, PSMD1, HMOX2, TMEM33, RNF2, ATP6V1C1, KPNB1, UBN1, ACTR6, VPS33A, MAFG, GTF2F2, CBL, ZNF227, NXT2, SRPK1, EXOSC8, MFHAS1, INA, PDCD7, PDCD2L, CNOT7, VPS4A, CUL2, H1-6, CHPT1, POP7, ZNF280C, LAMTOR3, BMERB1, MEAF6, CACNA2D2, IRX4, THNSL1, SETDB1, NOL9, DIS3L, ALG3, CEBPZOS, TSPYL6, KLHDC2, MTREX, SRD5A3, DDX23, TAF13, PALS1, ASB1, VAMP3, HELLS, MPHOSPH6, CAPRIN1, TMEM9B, PARP1, GANAB, EMC2, RFESD, SMARCD1, TRMT10C, C11orf65, ARFGAP3, CDK7, NOP56, CPSF2, RCCD1, ZNF33A, ELOC, TNNT1, CNOT3, TDRD10, RUBCN, RCOR3, CACYBP, RAC3, BUB1B, BAMBI, ZNF208, APMAP, POLR2A, CMAS, CDC23, FANCG, NPB, TAF15, SPINT2, WDR33, UBIAD1, TTK, ZSCAN32, R3HCC1, SUGT1, GOLM1, BNC1, S100PBP, ID4, DCAF4L2, PRPF8, TIMM50, WDR48, MIER2, ZNF624, CCDC107, PTPN12, TXNRD1, VRK1, MEIOC, ERP29, THAP7, MTOR, PER3, HORMAD1, KHDC3L, GIN1, METTL5, TTC5, RPUSD4, BRMS1, TUBGCP5, BRCA1, TOMM34, CNIH4, GNL2, TUFM, DYNC1LI1, SSRP1, CHIC2, MCUR1, BMI1, AHCY, MCM8, DGKD, STRN4, HSF2, SMC1B, SUMF2, C9orf78, DMAC2L, ETFDH, GGPS1, NUDT5, HOXA7, RNF114, PPP1R35, RAD51C, PIWIL4, SESTD1, VCX3A, TMEM183A, DYNLL2, TMEM11, ARHGAP11A, TPGS2, DMAC2, BSG, UTF1, UTP6, AGBL5, ZNF44, ERLIN2, SNAPC2, IPO5, CCNDBP1, SIRAL2

Column: 41467_2020_19350_MOESM4_ESM.xlsx-S1-2-S1-2_DEGs_upregulated_in_SCs_2-fold_difference_compared_with_all_other_cell_clusters
Caption: differentially expressed genes (DEGs) by comparing each cluster with the remaining clusters (Supplementary Fig. **1**)  Supplementary Dataset 1
Genes (382): G6PD, CBX4, SNTA1, SCN9A, FBXL19, SYNE2, ZFAND5, TLCD4, HOMER1, RHOV, ITGAV, FOSB, CFI, PLAAT3, CASP6, EGR3, CADM1, IVNS1ABP, TRIB2, PHF10, MBOAT7, AFF4, BBX, PPP1R13L, CFAP74, APOA1, OBSL1, CCND2, MCL1, GNG2, NES, LIPH, TRA2A, PTPRZ1, PLP1, TIMP2, NR4A1, REEP6, SPOCK2, ZNF280B, LRP8, TRPC5OS, NRIP1, SMPDL3B, NXF3, ZYX, TLE2, SLC10A3, SMIM10, KIF21A, PLXNC1, VCL, TFF3, SOX9, RNASE1, FAM236A, MYLIP, ARNT2, ILDR2, ABRACL, PPIF, PTBP3, ANKRD18B, MLXIPL, PABIR2, TMEM181, PCF11, SKIL, NUAK2, FHOD3, WIPF3, POMC, THEMIS2, MAP3K13, TCEAL5, DST, GPC1, FAM133B, NICOL1, EXOC3L4, CLCN3, CSDC2, C5orf24, MAFK, YME1L1, ATP1B1, PABIR3, IFFO2, DSC2, PPM1K, CYB5D1, TOB2, LRRC75B, KLF10, ATP2C1, COPE, SLC25A4, TMEM176A, STX4, ZMYND8, NUDT11, ADAM17, SERPINA5, TRIM55, EGR2, ZNF711, NCOA2, WT1, HLTF, RGP1, HK2, MYOM3, NFKBIA, CDKN1B, CORO2A, DUSP15, IL32, MID1IP1, LENG8, FLNB, COL2A1, SEMA6C, FRMPD1, PTP4A1, C3orf70, ANKRD18A, CMYA5, ANKH, MYRF, TCEAL2, GADD45G, C3orf62, FOXO3, HERC6, SEPTIN6, IRF2BPL, RIMS4, AMH, ENDOD1, GATM, PLA2G12A, RHOB, CDH19, CITED1, CHPF, TMEM184A, FUS, FBXO21, ESYT1, SLC25A45, TGIF1, PRNP, GATA5, MED25, ANKRD6, DDX24, FSCN1, ST6GALNAC1, MIDEAS, ITGB8, BEX2, GSDME, SLC25A37, GRIN2C, MYL6B, ARL6IP1, JAM2, VPS37B, SLC22A17, CACNB4, ATF4, PAPSS1, ZNF469, BTG2, GNL1, SREBF1, BRICD5, C1orf141, MSI2, SETD7, IRGQ, SH3RF1, CRTC3, DNAJB11, SOX10, GNG7, FADS3, SLC1A6, SLC39A14, PDLIM4, CLU, REL, FAM110C, TMX4, LAMA1, KLF9, CLEC18B, ARID5B, F2RL3, NMT2, CSRNP1, SLC38A2, HSPA5, DAG1, GBP2, SRF, TP53INP2, PRMT2IP, MTMR4, SRRM3, PHF24, ARID1A, SYCN, ANG, MTCL2, SCML1, TSTD1, ZBED1, HPRT1, NEDD9, JMJD6, EPHB1, SLC19A2, CHML, SEMA7A, CLEC18A, ZBTB20, RBBP7, LMBR1L, CLDN11, GJB1, SINHCAF, DNAJB5, WDR26, DDIT3, BOD1L1, FSTL3, CCN1, ADGRG1, ERBB3, NUDT10, SLC52A3, UNC80, ATF3, CDH2, NR4A3, SYT11, GPRC5B, WDR6, IFI27L1, LGR4, SELENOK, NFKB2, ANKRD9, HR, ARAP2, AARD, KDM6B, SMOC1, FAM111A, AGO3, JCAD, AXL, SLC25A29, HEXIM1, GATA6, TMEM176B, USP13, HMGN5, PWWP3B, TANC2, SERINC5, TMEM123, CAMSAP3, PPP1R26, PNCK, BEX1, CYP11A1, INHBB, TRIM73, UBA6, SSTR3, TRIM8, DSP, GDF3, KLHL15, DNMT3A, TCEA3, PDXK, MTCL1, WWC2, KDM3A, PDP1, USP47, HRK, OR8D4, ZBTB7C, IFRD1, CC2D1A, DHH, TNFRSF12A, ZNF708, GLCCI1, AMIGO2, NKX3-1, OXTR, FN3K, PLXNA3, CYP27A1, MYEF2, PSME4, DCAF8L2, HAPSTR1, MANF, SLC6A8, ELOVL2, SLC27A3, TNNI3, TMEM41B, DUSP8, MAP1B, ATP2A2, GNA11, PTPN21, ALDH1A1, CLEC4M, ATP2B4, TACSTD2, WNT6, DUSP9, FEM1B, EGR4, ACSM3, SERPINF1, RHOBTB2, PDK3, USP2, INHA, EGR1, SLC4A7, TCEAL6, PRND, BCORL1, SLC4A2, TMC5, SMARCA1, FATE1, FRMD8, KLHL24, ELL2, JAKMIP2, RNF19A, KIF5C, TSPYL2, PABPN1, TRIM50, NTNG2, SREK1IP1, SDC4, DCBLD2, MAP3K21, REEP1, UBR3, TMEM97, KMT5C, CTSV, PDLIM3, TP53INP1, DAND5, PHGDH, ASPNAT, TMEM132A, CUL4B, RAB5B, CPNE5, MMP15, ATP1A1, CKB, BEX5, LONRF2, SUSD3, TIPARP

Column: 41467_2020_19350_MOESM4_ESM.xlsx-S1-3-S1-3_DEGs_upregulated_in_ST_2-fold_difference_compared_with_all_other_cell_clusters
Caption: differentially expressed genes (DEGs) by comparing each cluster with the remaining clusters (Supplementary Fig. **1**)  Supplementary Dataset 1
Genes (85): COL5A1, NRK, CERCAM, MMP14, CLMP, QPRT, LRRN3, B4GALNT4, RGS4, LHX9, G0S2, NR2F1, IGFBP5, CYGB, NPW, BST2, IGF2, EMILIN1, WNT5A, ANGPTL1, CHSY1, RARRES2, COL4A5, LRRC17, TYRO3, ABCA10, HOXD9, MDFI, TMEM100, FIBIN, COL6A1, DLK1, MSC, COL1A1, EDNRB, EMILIN3, CHST2, F10, MEST, PDE5A, ADAMTS5, INHBA, HOXD8, B3GALT2, MMP2, CYP1B1, CXCL12, JPH4, ITM2C, SERPINE2, TCF21, GAS1, WNT4, SNAI2, DCN, HIC1, ISLR, SOCS1, NKAIN4, TMSB15A, DES, MXRA8, C1S, SPON2, CRABP2, RND3, COL6A2, CDC42EP5, MFAP2, STC1, OSR1, C1R, NEFL, BCHE, LRRN1, MFAP4, TIMP1, POSTN, LTBP4, GPC3, MRC2, PDGFRA, OGN, HTRA3, GLT8D2

Column: 41467_2020_19350_MOESM4_ESM.xlsx-S1-4-S1-4_DEGs_upregulated_in_SMCs_2-fold_difference_compared_with_all_other_cell_clusters
Caption: differentially expressed genes (DEGs) by comparing each cluster with the remaining clusters (Supplementary Fig. **1**)  Supplementary Dataset 1
Genes (141): RCAN2, KANK2, FABP5, ZFHX3, RGS5, EDNRA, CCR10, MYH11, PGF, GJC1, ANO1, FAM162B, RGS16, NGF, SULT1E1, ANGPT2, ATP1A2, FXYD1, RNF152, NAB1, ANGPT1, ABCC9, LINGO1, HRC, FABP4, HIGD1B, CRIP1, MYL9, PTGIR, DIPK1C, PLAT, PDE3A, FOXS1, CABP1, TPM2, GABRG1, DLC1, ADAMTS9, PRKG1, TBX2, COL6A3, RASL11A, PRRX1, PLAC9, GPRC5C, TAGLN, PHLDA1, MT1E, C11orf96, MPRIP, EGFL6, TGFB1I1, ZNF580, RASL12, LASP1NB, EHD2, DPY19L2, SEPTIN11, SEMA5B, COXFA4L2, PAWR, PLXDC1, MT2A, SEPTIN7, MCAM, SOD3, TPM1, HES4, AOC3, FRK, CUTA, GJA4, KLHDC8B, LBH, COX7A1, NT5DC2, COL4A1, SPRY2, DENND2A, IRAG1, GEM, FJX1, HEY2, GUCY1A1, ARHGEF17, BGN, COL4A2, GUCY1A2, SLIT3, NUDT4, PMEPA1, OAZ2, ADAMTS4, MAP3K7CL, MFGE8, CAMK2N1, HOPX, HGF, KCNJ8, MEF2C, NIBAN1, OR51E1, RRAS, ATP1B2, CCDC92, NOTCH3, PTH1R, PDLIM1, LRRC32, GUCY1B1, PLN, CSPG4, ADIRF, PTP4A3, CPE, COX4I2, GPR20, TXNIP, VASN, CRYAB, LITAF, CD248, MYLK, EMX2, FRZB, PDGFRB, IMPA2, ADCY6, NRARP, PLEKHH3, TINAGL1, CAVIN3, ITGA1, ITGA7, AVPR1A, ENPEP, ACTA2, SEPTIN4, SGCA, REM1, CALD1

Column: 41467_2020_19350_MOESM4_ESM.xlsx-S1-5-S1-5_DEGs_upregulated_in_FLCs_2-fold_difference_compared_with_all_other_cell_clusters
Caption: differentially expressed genes (DEGs) by comparing each cluster with the remaining clusters (Supplementary Fig. **1**)  Supplementary Dataset 1
Genes (189): PBX1, SYT4, IDH1, STEAP4, NME3, VCAM1, IRS1, BBS2, TMEM138, EFNA4, INSL3, BRD3, TM7SF2, TOR2A, NDFIP1, COA4, TIMM8B, PLTP, CCDC124, MMAB, C1orf53, SLC35G1, CTNNAL1, S1PR3, HSPA12A, PEG3, RMDN2, SIGLEC11, CLCN2, PTRH1, GJA1, MPLKIP, HSD11B2, SUSD4, KCNF1, CDKN1C, PRDX3, SSR4, KCNT1, PRDX2, PNPLA2, PLAGL1, AP1S1, MRPS25, SQLE, CMBL, C2CD2, CALB1, TAX1BP3, ITLN1, LYAR, RAB34, CYB5A, GSTA1, TPI1, SULF2, MRPS35, HSDL2, CITED2, PCYT2, COA3, MPC2, BCL7A, FRRS1, FOXO4, S100A14, MT3, PRSS23, UQCC2, NR5A1, LRRC58, HSPA1B, IGFBP2, DHCR24, CLEC2L, RPL22L1, ETFB, UBE2M, WFDC1, CALB2, CDC50A, GRK4, SLC40A1, RHBDD2, DPM3, CLTB, S100A13, B3GALT6, NCLN, H2AC25, FMO1, ECH1, HNRNPAB, PPP1R16A, KLHL4, HHIP, CCS, PCBD1, ARL2BP, EPHX1, PDRG1, PGRMC1, POR, LAMB1, GSTA4, PDCD4, VEGFA, UQCRQ, MAFB, HSD3B2, IVD, ALDH1B1, METTL26, POLR2L, NDUFB4, SLC16A9, TSPAN17, AKAP17A, EFNB1, MIMS2, BPNT2, VPS25, GNPDA1, TXN2, CYP51A1, SF3B5, TMT1A, UQCR11, PTCH2, PSAT1, TXN, LYPLA2, LHCGR, JAG1, APOE, NAGLU, PLA2G1B, ENDOG, CYP17A1, GALE, EBP, RAB3IL1, MGARP, HMGCR, SEC63, FDX1, RHBG, HS3ST1, FGFR4, CYB5R3, CHCHD1, SCUBE1, MXRA7, ACAT2, STAR, CALM3, APOC1, LLPH, ATP5ME, ASPA, PROK1, EXTL2, GRHPR, GRB14, FABP3, AK1, PBDC1, OXLD1, TIMM13, ALAS1, MRPS26, ATP6AP2, AAMDC, HSPB6, S100A6, DHCR7, NSG1, PNKP, RBP1, DIRAS3, CBY1, WNT11, COL11A1, RNASEH2C, C8orf33, NDUFS8, ADRA2A, SLC1A3, FDXR

Column: 41467_2020_19350_MOESM4_ESM.xlsx-S1-6-S1-6_DEGs_upregulated_in_ECs_2-fold_difference_compared_with_all_other_cell_clusters
Caption: differentially expressed genes (DEGs) by comparing each cluster with the remaining clusters (Supplementary Fig. **1**)  Supplementary Dataset 1
Genes (278): GIMAP4, CASKIN2, HHEX, EFNA1, ENTPD1, ZNF436, FAM43A, ADGRF5, QRFPR, CD320, CDH5, PCDH17, CARTPT, PLSCR4, SHANK3, HSPA1A, IL6ST, STING1, MAPK11, NPNT, LAYN, FLT1, ECM1, RAMP3, DYSF, ECSCR, ARHGEF15, BHLHE40, FLT4, EMCN, RHOJ, AHR, PODXL, TMEM37, LPAR6, IFI44, XAF1, HTRA1, BCL10, NUAK1, GPIHBP1, MAP3K11, DIPK1B, CD40, THSD1, IFI27, CAVIN2, CALCRL, SOX7, AP1S2, ACKR1, IFITM3, FGFR1, PALMD, CDC37, PCDH12, PEA15, AQP1, BCL6B, TMEM65, NPR3, CD34, TACC1, HEG1, NPR1, USHBP1, SULT1C4, CD109, ETS2, LIFR, RP1, CD93, PML, FLOT1, NPDC1, ACKR3, CARD8, TCF4, THBD, SOX18, RAMP2, F2R, GUK1, LTC4S, LYVE1, CCL14, PIM3, CYYR1, ID1, DLL4, ROBO4, TNFRSF4, ADGRL4, NRN1, CCL2, IL3RA, CCDC85B, MMRN2, PDGFB, RFLNB, NOTCH1, PTPRB, FCN3, TM4SF18, PDE2A, CASP10, KLF4, SCGB3A1, ZNF467, IFITM2, ITM2A, GRAMD1A, ERG, CEP68, FOXC1, SNCG, ELK3, RBP7, ITGA5, TFPI, PLK2, TNFSF10, UTRN, SCARB2, CSRP2, GATA2, SLFN5, SELE, FAM171A1, FCGRT, PECAM1, TPRKB, SOX17, TMEM255B, C2CD4B, TSPAN18, TEK, EMP1, LDB2, HSPA12B, NOS3, HSPG2, ARL4A, FGD5, KDR, TMEM88, SLC2A3, EHD4, THBS1, FAM167B, ADCY4, TMCC3, GIMAP8, TNFRSF1A, SPTBN1, IL11RA, TNFRSF10D, ARRDC3, PPM1F, STRA6, SOCS3, RGCC, CLEC14A, ARAP3, CLDN5, PRCP, SLC50A1, IFI44L, VAMP5, DOCK9, PON2, TLNRD1, SPARCL1, ACVRL1, FLI1, CDKN1A, GPR146, MAP4K2, PKP4, ENTREP1, TIPE1, CAPN2, LAMB2, C1orf115, EPAS1, NRP2, NR5A2, SMTN, SCARF1, STOM, LMO2, NHERF2, APLN, FKBP9, AFAP1L1, RASGRP3, KLF2, TAMALIN, GNG11, RBP5, TGM2, SLC39A10, MMRN1, TSPO, ABHD17A, SELENON, RASIP1, FN1, LIMS1, PREX2, TAF1C, ESAM, FAM13C, ARHGAP31, MSX1, C14orf119, OSMR, DIPK2B, ICAM2, ADAM15, GIMAP1, IL33, HLX, MEIS2, VWF, RRAGA, KANK3, RASSF9, FAM110D, LHX6, TNFRSF19, TM4SF1, PLXND1, FKBP1A, VWA1, SNRK, A2M, APH1A, NOVA2, ETS1, TGFBR2, MGP, EGFL7, CRHBP, MADCAM1, SSBP4, TIE1, NRP1, MMP28, NOTCH4, SLC14A1, DUSP6, GGT5, GIMAP6, SPNS2, APOD, SPP1, BCAM, HDAC7, EDN1, VPS36, S1PR1, CRIP2, WWTR1, SHC1, MALL, CAVIN1, NFIB, NOSTRIN, MYCT1, RGL2, APLNR, CPLX1, LUZP1, OIT3, EFNB2, GIMAP7, MGST2
